Paper: PMC7077879
Source: Rummagene, which extracts columns of genes from supplementary tables. Genes are given as human symbols even where the study used another organism, and not in the table's order.

Column: pbio.3000645.s007.xlsx-D_Human_Orthologs-Human_Gene_Symbol
Caption: lines [34]. We performed pairwise comparisons of gene overlap between each of these studies (**S7A Table**)  Comparison of life span candidate genes from published GWA analyses.(A) Candidate genes from previous GWA analyses of life span in the DGRP and in laboratory evolution lines selected for postponed reproductive senescence. (B) Candidate genes that overlap between at least two studies. (C) GO enrichment analyses of candidate genes that overlap between at least two studies. (D) Human orthologs of candidate genes that overlap between at least two studies. Only genes with DIOPT scores of 3 or greater are listed. DIOPT, Drosophila RNAi Screening Center Integrative Ortholog Prediction Tool.(XLSX)  Click here for additional data file
Genes (1563): RASL11A VKORC1 HPCAL1 VKORC1L1 CACTIN RUNX3 ATP10D NAT10 SPRY3 TPH1 TMEM200A SCARB2 TMEM60 CLTCL1 LRRC24 SEMA6D RHBDL2 HSPB8 STAG3 HNRNPUL2 HDAC2 RAB34 METTL2B ATP1B1 EFL1 CTNNA2 CRHR1 SKI CD53 GCAT MOB2 POC1B-GALNT4 BECN1 UGT1A6 UTRN SVIP PTPRZ1 TEF UGT2A3 RFC2 GLRA1 ZFP42 SEMA4B CTNNA3 TP53BP2 DUOX1 ELAVL3 OSBPL10 RBMS1 LRP1B HIPK2 LAMA3 SLC39A7 ANO3 YY1 AQP4 MTF1 ARID1A DBP TMED3 NOS1AP RIMBP2 SEMA3A ACHE SOS2 PRDX2 LRCH1 PPP2R5E COA3 LMOD3 DPF2 TMEM132C DBF4 HTR1E RCCD1 CYP3A5 PIGC PIWIL4 PTPN1 TPH2 ADAMTS16 ECEL1 SCRIB MYO7A PTBP2 LOC400499 E2F2 MBNL2 MEGF11 DRD2 BORCS5 VAV3 PNPLA2 LRBA TRIM2 SCUBE3 POU2F3 RAB11FIP3 AQP1 CNGA1 TGIF1 PDIA3 SEMA4G KIF18A TFPI2 FGF6 FAR2 TMEM132A NTM SLC4A10 CHRFAM7A PRKAR1B FGFR3 PUM2 PRKAR1A RAC3 SLC22A24 HDAC4 UBR1 HPCAL4 E2F1 HS6ST1 SAMD11 PPARG SENP6 AQP2 SRRM3 TRIP4 PLSCR2 SETD4 FZD7 DMRT3 SYT10 PLSCR4 CDH23 DYRK4 ARAP1 KHDRBS3 PPP2R5A SHB SLC22A16 INTS7 SH3KBP1 CYP4F12 SDF4 SEMA3F TICAM2 BMPER TENM2 TOM1 CDK17 FZD2 RGL2 NLGN4Y NDEL1 AKAP10 CACNA1B DNAJB13 RPL28 LETMD1 COL15A1 VAMP1 LOC102724197 COMMD3-BMI1 FGF5 VARS2 ZAP70 ZNF423 CLK4 HEPH ATP10B SCYL2 ALPG LEO1 UGT1A1 ECE2 NKD1 SH3BP1 CES1 DAAM1 ATP7B PPP2CB ACE OCA2 SLC22A9 SLC22A4 SDK1 PDE4A PTPN23 NDST2 TRIO SLC4A1 JDP2 NET1 CYB5D1 CYP3A7-CYP3A51P BICDL1 ATP6V1F MYL1 SGSM1 ENAH PGLYRP2 ABCC11 PDE4C RCN1 RAB10 TMEM184B DST SEMA6A RPTOR NLK CNGA2 UTP20 RBMS3 PER1 CELF6 PRKAG3 RHOU AXIN2 BAHD1 ATP11A SLC17A8 MICAL1 LARP4 KCNIP3 SFSWAP CSMD2 PAXIP1 METTL2A CELF2 FZD5 ARID1B ADCY6 CDC42 RBPMS2 DNAH12 PTPN4 CLTC GPX4 MYO1H ERC2 LONRF3 CCDC141 L1CAM ZC3H12C PTCHD4 FAT2 DYNC1H1 ATP8B4 TLN2 CSMD3 FGFR1 HS6ST3 ATP6V1G3 SOX1 KCNT1 ELF4 FAM135A MYOCD RSKR SLCO2A1 UBE2K HDAC7 FZD3 PRCC PLEKHG4 RAB40AL STAT3 SLC22A7 NLGN1 HIPK3 CES3 RAB40C LRRC1 HNRNPA3 ADAMTS5 NOSTRIN PDE5A CACNB1 KIRREL2 TMEM184A CDK19 TMOD3 CNN2 ANO7 ARRB1 NBEA LDLR CLIP1 PRPSAP1 NDST3 ASIC5 HERC4 OPLAH DDIT4 FUT6 FOSL1 CMTM4 INSRR MEGF10 TMEM200B FGF16 GABRB1 MAB21L1 STOX2 MYO1E SDK2 SYT17 BTBD8 SLCO1B1 SLCO1B3 ARHGAP17 LVRN PLEKHH1 NTAQ1 HNRNPL ZMPSTE24 PDE11A POLD2 PRKCH TRPM4 GGTLC2 RSPH14 NCAM1 PNPLA1 CTSB UGT2B28 CUEDC1 AMPD2 KIAA1755 STAT1 PRDX3 HNRNPU UGP2 OSBPL5 PPP2R2B SOX7 EPAS1 CA9 PLEKHG4B NBN UGT2B7 FAM76A RIN2 KIF19 QPCT ADAMTS8 AHR DAZAP1 NDE1 HSPH1 PPP1R2C RALY CD36 RBPMS ELAVL2 KEL PUM1 CSMD1 DMXL2 HERC6 FGF1 NT5DC1 GABRP DEPDC5 ARRB2 CRHR2 GSK3A PLS1 PPP2R5C CES4A LRRC59 IQSEC1 HEPHL1 ABCG5 TSC22D4 BTBD3 E2F4 DPF3 NOL8 SAMSN1 NOX3 HMGCR CHRNA9 CHIT1 SLC25A47 RBFOX1 CYP26A1 EIF5B KCNU1 DLG4 FUT8 LRCH3 TRPV3 HSPB6 ASIC3 SOS1 RBM46 DNAAF11 PPP2R5B FGL1 HSPA2 SLC30A1 GRIP2 VAMP8 RHOV SUPT16H SOX18 ASIC4 MOCOS TESK1 GALNTL6 NIPBL GSTT2B CRYAB HSP90AB1 FAP GSK3B SYNE1 STAC HSPA6 VPS8 HSPA5 PASD1 PIWIL1 HNRNPCL1 DMXL1 DPF1 PPP2CA EGR2 GUCY1B1 MCU FBXO28 TMEM35A CA12 MINPP1 KIRREL1 CACNB4 PRPSAP2 P4HA1 CA14 PRDM1 ACTG2 CACNB3 SAMD5 GRIP1 LRCH2 DRC7 R3HDM1 CNN3 SRY LCOR ADAM10 PHACTR1 MIP NEMF NUDCD1 NPAS3 RUNX2 KLF7 AQP5 PRKAR2A BMI1 LINC02210-CRHR1 LRRC58 CXXC1 POPDC3 ELF1 TRIOBP PDE4D PPP4C PCGF2 HSPA8 SYT9 VAMP3 ADAMTS1 CCNE2 JARID2 GALNT3 AGAP3 DCST2 NEGR1 PCYT1A PPP2R2C RGL4 GALNT1 RRAD ANGPT4 LONRF2 SEMA3B ANK2 SEMA6C ARHGAP44 KATNB1 GLRA3 ADAMTS4 PTPRB TANC2 FCN3 HTR1B ABCB6 ANK1 FGF20 THEM6 NPAS1 RALYL RNASEK NDUFB8 ELAVL4 PTPRS ZFPM2 HECA LONRF1 DPEP3 TTPAL KCNN1 ANO5 CHEK1 PDIA4 KALRN RAB40B WASF3 ANGPTL7 GGTLC3 IQSEC2 VASP SNRNP70 PNPLA5 CLK3 ZNF207 WHRN ACTB DENND5A SOX15 MYO1C SEC16A SLC36A2 PIWIL2 ABCG4 CYB5A CPA4 ITGAV PTCHD1 PCSK4 TSC22D2 STAU2 FZD1 CYP4F22 KCNT2 CES5A IGF1R SLC36A1 SV2A CPB1 TRPV2 CCDC32 SLC2A9 POU2F1 BTBD6 KHNYN RAB11FIP4 ANO1 CA6 DSP MRRF RALA BARHL2 DGKI NR6A1 PGLYRP3 SLC22A5 MICAL2 OVGP1 GAS2L2 KIF1B CFAP91 ARIH2 E2F6 BTD TRPV1 NAV2 KHDRBS2 RASD1 KCNIP1 SLC2A14 MNMIP1 SIAH1 GDPGP1 MYO1B BMPR1B TIMM44 SASH1 RBFOX3 PDE1B DNAJB4 TSC22D1 VAV1 PNO1 ZFPM1 RERG RAB8A ABCC3 AMPH CABLES1 TENM3 LMOD1 SCNN1D SASH3 PNPLA3 IGLON5 BAIAP2L1 RBFOX2 RCN3 FGF10 ROBO3 ANGPT1 SGSM2 HSPA1A FDX1 ABCC2 GALNT5 HERC3 TMOD2 NAA30 LRP2 TMED7-TICAM2 PTPRD CLK1 TSPAN4 NOM1 ANPEP CD109 RIMBP3B POPDC2 PDLIM1 ATP1B4 MYO1F ATP8B3 SLC4A4 ESRP1 DDIT4L PLS3 DMD CYP3A43 BAIAP3 DCSTAMP LHX6 STAU1 SLC22A23 CDK8 RGL1 R3HDM2 EIF4E1B MEGF6 ABCC4 ANGPT2 HTR1A CELF4 PER2 VPS13B CACNA1E EXTL1 RASL11B ZNF608 SIAH3 CACNA1D STOML3 MICU3 ABCG1 MYLIP DSCAM CIDEB ZNHIT3 GSTT1 SEMA4C TENM1 FNDC3A RIN3 GPALPP1 TRIM3 GALNT12 PCGF1 ACTBL2 GAS2L1 DCTN1 DAZ2 GALNT6 CYP4B1 PEAR1 GRHL3 FPGS PIGW FEM1A SANBR PRKCD UCHL5 MCUB GBA2 ACE2 SLC2A7 NPHS2 ATP5F1A GATA5 PTBP3 KAZN EGFL8 SLC22A14 PLSCR3 P4HA2 PDE1C LRP8 CHIA DLG1 RPL23A CIDEC NPC1L1 DLG2 PER3 ZNF521 DRGX C1GALT1 SARM1 ERP27 DUOX2 EGR1 LMOD2 STAT4 PPARA FAT3 APOB FCN2 ATP11B HTR1D ANO4 SLCO1A2 GPR179 KHDRBS1 EIF4E KCNMA1 ADAMTS20 CYP4F11 LAMA2 MEIS2 DCHS2 VAMP4 HDAC9 SYK GRID2IP SOX2 SV2C DNAI4 PIH1D1 DYRK1A HSPA1B FGF13 ACTG1 WASF2 GLRB SLC17A3 KCNIP2 UGT1A9 NCOR1 BTBD2 PHACTR3 TULP4 UGT1A5 TTN CA4 AGAP6 METTL8 DMRTA2 HIF1A GGTLC1 DYRK1B CPB2 CSNK1G1 FZD8 TOM1L1 SLC2A4 HSPA4 BNC1 ANAPC7 SMPD1 DRD3 RRAS TRAF4 ARHGAP21 MAP4 ASIC2 NOP53 UGT2B11 TJAP1 VNN2 LRP1 CYP3A4 EIF1B SCNN1G SOX12 AMDHD2 AGXT MBNL3 SCNN1B ARR3 INO80 PRDX4 MYL3 TENM4 GATA3 ELF2 SLC25A45 RGS7BP SEMA4A FNDC3B BEGAIN PRKCB CD2AP SLC22A25 GSPT1 SLC22A6 LAMA5 DMRTA1 MYL4 STRIP2 OBSCN UGT3A1 UGT1A3 TIAL1 UGT1A10 SCPEP1 ASIC1 WASF1 RAX HNRNPR SPATA17 ATP6V1G2 PRDM8 IDS ARIH1 ANO6 SEMA3G ERC1 KIF1A TMLHE MACF1 LAP3 FRY DNAJB5 AGAP9 DSCAML1 TFB1M FRYL GK5 BTBD1 E2F5 RPL14 STAC3 PDLIM3 CPO NAV1 MPV17L2 CELF3 ADAMTS15 ADAMTS18 RALB ATP6V1G1 SLCO5A1 ATP10A GATA1 LSAMP SLC4A9 RAB40A ANGPTL5 RPL7A STAT2 AGAP2 NCS1 TRPM6 ZER1 SLCO2B1 SEMA3E CPA6 HSPB2 PCSK6 RIMBP3C CFAP61 NTAN1 REXO1 AGAP4 VSNL1 AMPD1 BCAP31 REM2 HNRNPCL4 NDUFAB1 VNN1 ZNF609 DGKZ GGCX E2F3 PGLYRP1 CDK14 PPP2R2D FDX2 ARHGEF3 SPRY2 GGT5 DRD4 CRY1 DPP6 PXMP2 DPEP1 LAMA1 ATP4B PRKCE TMED5 KCNK18 EBF1 HSP90B1 DNAH7 SCNN1A ARHGEF40 SLC4A8 PDILT PTPRO SPRY1 SVIL DPH6 ZNF488 CPA3 ADCY5 CHRNA10 CYP4V2 AQP6 BARHL1 PPP1R9B NAV3 HNRNPC RIMBP3 NCOR2 TMED7 TMEM132D KLF5 PDXK MNT NETO1 HSPA4L HDAC1 RIN1 BECN2 PTP4A1 RGN SERHL2 PPP1R13L SLCO4A1 SNRNP35 TFPI ADRA2A UGT2B17 SLC13A4 PRKAG2 RALGPS2 CACNB2 SLC13A2 SLCO3A1 ILRUN BCORL1 ITGA2B GPAT3 STAG1 ZFP36 CACNA1I BNC2 ABCC9 RAC1 CACNA1C CNGA4 DBF4B CHPF2 FAR1 CIDEA GALNT15 FGFR4 CPA1 UGT1A8 FGF14 HLF SLC22A10 BOLL PTBP1 PCSK1 PRKAG1 ADARB2 RERGL ERAP2 NFASC SLC36A4 PLSCR1 SEC16B SLC4A3 ESRP2 STXBP5L SOX21 TJP2 SKIL UGT8 SHF UNC13D ACTA1 SPTAN1 DLL4 KIF13B KCP CREBRF ITGA5 TMEM200C SHD HIF3A RBM47 SEMA4D PTPRH REM1 ALPL RUNX1 SYT6 SLC30A10 GABBR1 PPP1R9A SLC25A48 BICC1 LHX5 RAB13 SLC22A8 CELF5 ACTA2 TSTD1 TESK2 TOM1L2 MEIS3 NCAM2 TMEM184C NRCAM SLC13A3 DLC1 TAGLN CDK16 GSTT2 PPP1R13B RIMS1 HPGDS KCNN4 ECE1 RNF31 TSTD3P NOX1 CNN1 NPAS4 MAP2 AMPD3 CPA5 RAP1A VPS35 CBFB CAMKK2 RGL3 CHI3L1 BIN1 OGDH TBX20 CLIP2 ALPI TSC22D3 ATP8A2 FMNL3 POTEE CES2 LIPT1 MAPT HSP90AA1 RALGDS CELF1 PTP4A3 SLC22A13 DAAM2 ANO2 FOS P4HA3 HSPA1L LCORL OSBPL11 GRHL1 PDE1A PRKCA PLSCR5 TJP3 UGT1A7 RASD2 POFUT3 SLC17A5 MARF1 PAQR4 CYBB PRDX1 SAC3D1 EGR3 CFTR PEX7 ADARB1 SHE POTEJ CHPF DAZL STAC2 RBMS2 ACAT2 NALCN STAT5B SLC4A7 ABCB7 PDZD2 MYL6B CS TRPV5 TIA1 DAZ3 MMEL1 UBR2 BCAN NLGN3 TLK2 CACNA1F HS6ST2 GATA4 SYNE2 STRIP1 CD82 NETO2 SLC17A4 FGF4 ARHGAP23 SLC35H1 ADRA2B IL16 ABCC12 FAM135B NEURL4 PLEKHG2 SLC22A12 GLIPR2 KIF14 CHI3L2 FCN1 VTA1 FMNL1 UGT3A2 ABCC6 GPR158 TMEM230 TSPAN9 STAG2 PSPH RINL RYK SNAP25 FGF2 KCNN3 KIF1C GGT7 PTCHD3 PLEC CRY2 STAT6 ABCC1 MAB21L2 AGAP5 TJP1 FURIN CLOCK OGDHL VMA12 COL18A1 TMEM132E KMT2E NDST1 SYT3 FOSL2 GALNT13 AXIN1 ATP8A1 PUF60 TRPM3 ANGPTL4 EGFL7 DYRK2 CLMN HNRNPCL2 SOX17 MRPL46 TLL1 GEM ANGPTL3 HNRNPUL1 SLC25A29 PTPRF GALNT10 DCHS1 CCNE1 FGF11 MYO7B ADAMTS6 ATF3 INSR OPN4 WIPF1 KLF6 DRC4 ATP8B2 DPP10 VARS1 SPRY4 SLC2A11 BIN2 NPC1 FMN1 ATP11C DHTKD1 MEIS1 MYO1D LHX1 TRPV4 UGT2B10 GLRA2 WFDC6 PTPRG IQSEC3 CLK2 TMEM134 GSPT2 CP ZNF395 ARAP3 UGT2A2 POPDC1 REL SOX14 QKI LRCH4 STARD8 TRPV6 PCYT1B EIF1 HMCN1 FAT4 PPP2R2A CAMKK1 OPCML SLC2A3 CDK18 LRRN1 CYP2B6 BCOR STAT5A CHRNA7 FMN2 LBX1 PRKCG SLC17A7 HSPB1 PAICS SLC2A2 POTEI CYP4F8 TIMELESS MICAL3 LBX2 KIRREL3 HDAC10 P4HB ZFP36L2 HBS1L ARAP2 RAB36 GPAT4 ADRA1A REXO5 UGT2B4 SLCO4C1 NLGN2 DMRT2 SLC13A1 ZC3H12B AQP8 ZFP36L1 ESPNL VLDLR SLC4A2 COPA MSI2 GATA2 TAGLN3 SLC2A1 PHEX GABRR2 PLEKHG3 N4BP1 VSX1 GFI1B GFI1 MME ROBO2 TMTC2 LCP1 LHX8 FEM1C UGT2B15 CRYAA WBP11 RBM12 HNRNPLL CNGA3 GPX7 TRPM1 ITGA8 FGFR2 DAZ1 CRYZL2P-SEC16B DPP4 PRKCQ ERAP1 DLG3 NR1D1 RELB TANC1 BAIAP2 RRAS2 ATP7A CD37 MPRIP DAZ4 HRAS VAMP2 KCNN2 SLC22A11 LRRN2 HPCA FZD6 MSX2 RAB8B EVPLL ZNF503 CSNK1G3 FRMD8 TBXAS1 SLC13A5 PCGF3 TMEM132B HDAC3 PGP TLN1 ABCC5 STOM ANK3 KCNIP4 MICU2 CACNA1H PLEKHH2 SLC39A13 SLC2A4RG VAV2 NDST4 BMPR1A PTPN3 CYP4F2 LARP4B DYRK3 RALGPS1 HTR1F RBM12B NPEPPS MDC1 DLL1 ZNF683 PGLYRP4 EVL CABLES2 CSNK1G2 MYO1G REG1A MRTFA ROBO1 STARD13 CACNA1A RHBDL3 AHRR RAC2 ATP1B3 ACTC1 PIWIL3 TLL2 HSPB3 PPP1R2B PCSK7 SLC17A2 ARPP21 OSBPL9 POTEF CDK15 CYB5B ATP1B2 TSPOAP1 KIF13A LNPEP RHBDL1 DNAJB1 ANO10 PDE9A PDE4B ALPP TLK1 KIFAP3 PPP2R5D PTPN2 TMOD4 SCUBE2 TRPM2 ABCC8 FGA PDZD7 ENPEP PDXP MBNL1 PCSK5 HNRNPCL3 ESPN SEMA4F HMBS ADISSP BICDL2 ZC3H12A ABCC10 CTNNA1 SNAP23 PCSK2 CALU TAGLN2 UGT1A4 EXT1 NLGN4X TMED1 SLC36A3 SEMA6B NPAS2 POU2F2 ABCG8 OSBPL8 ADAMTS9 ARHGEF25 SPTBN5 SEMA3C STOX1 ELAVL1 VSX2 BCHE RAP1B TAF1B SLC17A6 CPA2 USP10 MSX1 SENP7 TGFBR1 NKD2 SOX3 ATAT1 GABRR1 ADAR CACNA1S HERC5 ZNF704 ANO8 DHDH TFAP4 TTPA EBF2 SPTA1 CDO1 KIF18B BMP1 OSTM1 GGT1 MSI1 GRHL2 NR1D2 CYP4Z1 A1CF MRTFB FOSB LDB3 PDIA2 FBXL16 FAM76B SLC2A5 ECT2 GK2 JAZF1 SIAH2 RELA PTP4A2 EBF3 EBF4 ZC3H18 HIPK1 EPPIN-WFDC6 HDAC6 SVEP1 BCAP29 PKNOX2 YY2 IDH3A WDR35 PHACTR4 BAIAP2L2 AGAP1 ATP8B1 ATP5PD PPP1R2 GK RNF181 GPX8 SRRM2 TRPM7 PRKAR2B GABRB2 CACNA1G MYO1A ZNF362 DPEP2 SETD5 PHACTR2 SAG ZNF703 PDCD6IP TMOD1 SOX4 SLC4A5 FMNL2 SCARB1 ADRA2C HERC2 HDAC5 DRP2 ZC3H12D GATA6 DENND5B SYNCRIP QPCTL STXBP5 PLEKHG1 CNTNAP2 SLC17A1 CHL1 SEMA3D PTPRJ SLCO1C1
